Source: Rummagene, which extracts columns of genes from supplementary tables. Genes are given as human symbols even where the study used another organism, and not in the table's order.

Genes (9): AHRR CLDND1 CTTNBP2 GPR15 IL9R LRRN3 PID1 SASH1 SEMA6B
Column: nihms-1766114.nxml--Ensembl_gene_ID
Caption: innate immunity. The top ten DIU isoforms and enriched GO terms are shown in **Tables 2**  Top 10 differentially used Isoforms in current smokers versus former smokersSEMA6BTFPIIL9RATP6V0A2SKP1SESN3GNASFBH1TNFAIP2

Paper: PMC8722433
